Source: Rummagene, which extracts columns of genes from supplementary tables. Genes are given as human symbols even where the study used another organism, and not in the table's order.

Genes (2098): AASS, ABCA13, ABCA4, ABCA6, ABCA8, ABCA9, ABCB11, ABCC3, ABCC4, ABCC9, ABCG1, ABI3BP, ABLIM1, ABTB2, ABTB3, ACAN, ACE, ACOXL, ACP5, ACSBG1, ACSL1, ACSM3, ACSS3, ACTA1, ACTA2, ACTC1, ACTG2, ADAM12, ADAM19, ADAM2, ADAM28, ADAM8, ADAMDEC1, ADAMTS1, ADAMTS12, ADAMTS14, ADAMTS15, ADAMTS16, ADAMTS17, ADAMTS18, ADAMTS19, ADAMTS2, ADAMTS20, ADAMTS3, ADAMTS5, ADAMTS6, ADAMTS9, ADAMTSL1, ADAMTSL3, ADARB2, ADCY1, ADCY2, ADCY8, ADGB, ADGRA2, ADGRB3, ADGRD2, ADGRE2, ADGRE5, ADGRG5, ADGRL2, ADGRL3, ADGRL4, ADGRV1, ADH1B, ADRA1A, ADRA1B, AEBP1, AFAP1L1, AFAP1L2, AFF2, AFF3, AGBL1, AGBL4, AGMO, AGT, AGTR1, AHNAK2, AJAP1, AK4, AK5, AKAP12, AKR1C1, ALDH1A1, ALDH1A2, ALDH1A3, ALDH1L2, ALDH3A1, ALK, ALKAL1, ALOX5, ALPK2, ALPL, ALX4, AMIGO2, AMPD3, ANGPT1, ANGPTL2, ANK1, ANK3, ANKFN1, ANKH, ANKRD1, ANKRD33B, ANKS1B, ANLN, ANO1, ANO3, ANO4, ANO5, ANPEP, ANXA11, APBB3, APCDD1, APELA, APLNR, APOC1, APOC2, APOE, APOLD1, AQP1, AQP4, AQP9, AREG, ARFGEF3, ARHGAP11A, ARHGAP20, ARHGAP22, ARHGAP24, ARHGAP25, ARHGAP28, ARHGAP29, ARHGAP44, ARHGAP6, ARHGEF26, ARHGEF28, ARHGEF4, ARMC3, ARPP21, ARSJ, ASB2, ASB5, ASIC2, ASPM, ASPN, ASS1, ASTL, ASTN1, ASTN2, ASXL3, ATAD2, ATCAY, ATP10A, ATP10B, ATP1A2, ATP1B2, ATP1B3, ATP2B2, ATP6V0D2, ATP8A2, ATP8B1, ATP8B4, ATRNL1, B3GALT5, B3GAT2, B4GALNT3, BAALC, BACH2, BANK1, BBOX1, BCAN, BCAS1, BCL11A, BCL11B, BDKRB2, BDNF, BEND4, BEST3, BGN, BICC1, BLK, BMP5, BMP6, BMPER, BMPR1B, BOC, BORCS5, BRINP1, BRINP2, BRINP3, BRIP1, BUB1, BUB1B, C10orf71, C10orf90, C11orf87, C12orf75, C13orf42, C1QA, C1QB, C1QC, C1QL1, C1QTNF3, C1QTNF7, C1orf198, C3, C5AR2, C5orf46, C6, C6orf118, C6orf15, C7, C8orf34, CA10, CA12, CA2, CA3, CA8, CABCOCO1, CABLES1, CACHD1, CACNA1A, CACNA1B, CACNA1C, CACNA1E, CACNA2D1, CACNA2D3, CACNB2, CACNG2, CACNG5, CADM2, CADPS, CADPS2, CALB1, CALB2, CALCRL, CALD1, CALM3, CALN1, CAMK4, CAPG, CAPN6, CASP5, CASS4, CATSPERB, CAV1, CAVIN1, CAVIN2, CC2D2B, CCBE1, CCDC102B, CCDC141, CCDC178, CCDC30, CCDC60, CCDC80, CCDC85A, CCKAR, CCL1, CCL13, CCL18, CCL2, CCL22, CCL24, CCL3, CCL3L1, CCL4, CCL4L2, CCL7, CCL8, CCN1, CCN2, CCN4, CCNA2, CCNB1, CCNO, CCR6, CCR7, CCSER1, CD109, CD14, CD163, CD163L1, CD1A, CD1C, CD207, CD209, CD24, CD247, CD28, CD300A, CD300E, CD36, CD38, CD52, CD5L, CD68, CD69, CD74, CD80, CD84, CD86, CD9, CD93, CD96, CDC20B, CDC25C, CDCA2, CDH1, CDH10, CDH11, CDH12, CDH13, CDH15, CDH18, CDH19, CDH20, CDH22, CDH23, CDH3, CDH4, CDH6, CDH7, CDH8, CDH9, CDHR3, CDHR4, CDK1, CDK15, CDKL5, CDKN2B, CDON, CEACAM8, CECR2, CELF4, CEMIP, CENPE, CENPF, CENPU, CEP126, CEP55, CES1, CFAP100, CFAP157, CFAP20DC, CFAP210, CFAP221, CFAP299, CFAP43, CFAP46, CFAP47, CFAP52, CFAP54, CFAP61, CFAP70, CFAP77, CGNL1, CHAT, CHGA, CHI3L1, CHIT1, CHL1, CHN1, CHN2, CHODL, CHRDL1, CHRM3, CHRNA1, CHRND, CHRNG, CHST8, CHST9, CHSY3, CIITA, CILP, CIRSR, CIT, CKAP2L, CLC, CLDN1, CLDN11, CLDN6, CLEC12A, CLEC19A, CLEC2A, CLEC5A, CLIC5, CLMP, CLNK, CLSPN, CLSTN2, CLU, CLVS1, CLVS2, CMKLR1, CMKLR2, CMTM8, CNIH3, CNKSR2, CNMD, CNN1, CNR1, CNTN1, CNTN2, CNTN3, CNTN4, CNTN5, CNTN6, CNTNAP2, CNTNAP4, CNTNAP5, COBLL1, COL10A1, COL11A1, COL12A1, COL13A1, COL14A1, COL15A1, COL16A1, COL18A1, COL1A1, COL1A2, COL20A1, COL21A1, COL22A1, COL23A1, COL24A1, COL25A1, COL26A1, COL27A1, COL2A1, COL3A1, COL4A1, COL4A2, COL4A5, COL4A6, COL5A1, COL5A2, COL5A3, COL6A1, COL6A2, COL6A3, COL6A6, COL8A1, COLEC12, COLGALT2, COMP, CORO2B, CP, CPA3, CPA4, CPA6, CPED1, CPM, CPNE4, CR1, CRABP1, CRABP2, CRB1, CREB3L1, CRH, CRIM1, CRIPTO, CRISPLD1, CRISPLD2, CROCC2, CRYAB, CSF1, CSGALNACT1, CSMD1, CSMD2, CSMD3, CSRNP3, CSTB, CTHRC1, CTNNA2, CTNNA3, CTSB, CTSC, CTSD, CTSH, CTSK, CTSS, CTSV, CTSZ, CUBN, CUX2, CUZD1, CX3CR1, CXCL1, CXCL10, CXCL11, CXCL12, CXCL13, CXCL14, CXCL2, CXCL3, CXCL5, CXCL8, CXCL9, CYP19A1, CYP1B1, CYP26A1, CYP27A1, CYP4F3, CYTH3, CYTL1, CYYR1, DAAM2, DAB1, DACH1, DACH2, DAPL1, DAZL, DCBLD2, DCC, DCDC1, DCDC2, DCHS2, DCLK1, DCN, DCSTAMP, DCX, DDAH1, DDR2, DENND3, DEPDC1, DEPDC1B, DEPTOR, DES, DGKB, DGKG, DGKI, DHRS2, DHRS3, DHRS9, DIAPH3, DIO2, DIO3, DIRAS3, DKK1, DKK2, DKK3, DLC1, DLG1, DLG2, DLGAP1, DLGAP2, DLGAP5, DLK1, DLL1, DLL3, DLX1, DLX2, DMD, DMGDH, DNAAF1, DNAH11, DNAH12, DNAH3, DNAH5, DNAH6, DNAH7, DNAH8, DNAH9, DNAI1, DNAI2, DNAI4, DNAI7, DNAJC5B, DNASE1L3, DNER, DNM3, DNMT3B, DOCK3, DOCK9, DOK5, DOK6, DPF3, DPP10, DPP4, DPP6, DPPA4, DPT, DRAM1, DRC1, DSCAM, DSCAML1, DSG2, DSP, DTHD1, DTL, DYNC1I1, DYNLT2B, DYNLT5, DYSF, E2F7, EBF1, EBF2, EBF3, ECE1, ECT2, EDA, EDIL3, EDN1, EDNRA, EDNRB, EFCAB6, EFEMP1, EFHC2, EFNA5, EFNB2, EFNB3, EGF, EGFLAM, EGFR, ELAVL2, ELMOD1, ELN, ELOVL2, ELOVL6, ELOVL7, EMILIN2, EML6, EMP1, ENC1, ENOX1, ENPP1, ENPP2, ENPP6, ENTHD1, ENTREP2, EPAS1, EPB41L4A, EPCAM, EPHA3, EPHA4, EPHA5, EPHA6, EPHA7, EPHB1, EPSTI1, ERBB4, EREG, ERG, ERICH3, ESR1, ESRP1, ESRRG, ETV1, EVA1A, EVA1C, EYA1, EYA2, EYA4, EYS, F13A1, F2RL2, F3, F5, FABP4, FABP5, FABP7, FAM107A, FAM110B, FAM111B, FAM135B, FAM13C, FAM180A, FAM20A, FAM216B, FAM78B, FANCI, FAP, FAR2, FAT3, FAT4, FBLN1, FBLN5, FBN1, FBN2, FBP1, FBXO32, FCER1A, FCGBP, FCGR2A, FCGR2C, FCGR3A, FCMR, FCN1, FCRL1, FCRL2, FCRL3, FCRL4, FCRL5, FDX1, FER1L6, FEZF1, FGF1, FGF10, FGF12, FGF13, FGF14, FGF2, FGF7, FGFBP3, FGFR2, FGL1, FGR, FHAD1, FHIP1A, FIGN, FLG, FLNC, FLRT2, FLT1, FMN1, FMN2, FMO1, FMO2, FN1, FNDC1, FOSB, FOXG1, FOXJ1, FOXN4, FOXP2, FPR3, FRAS1, FREM1, FREM2, FREM3, FRMD3, FRMD5, FRMD6, FRMPD2, FRMPD3, FRMPD4, FRZB, FSIP2, FSTL1, FSTL4, FSTL5, FTH1, FTL, FUCA1, FUT9, FYB2, GABBR2, GABRA2, GABRA3, GABRB1, GABRB2, GABRB3, GABRG3, GAD1, GAD2, GADL1, GAL, GALM, GALNT10, GALNT12, GALNT13, GALNT14, GALNT15, GALNT17, GALNT18, GALNT3, GALNT5, GALNTL6, GALR1, GAP43, GATA2, GBA3, GCH1, GCLC, GDF6, GDNF, GFAP, GFPT2, GFRA1, GGTA1, GHR, GJA1, GJB2, GJD2, GK, GLCCI1, GLDN, GLI2, GLI3, GLIS1, GLIS3, GLO1, GLRA3, GM2A, GML, GMNC, GNA14, GNGT1, GNLY, GPAT2, GPAT3, GPC1, GPC3, GPC4, GPC5, GPD1, GPNMB, GPR158, GPR17, GPR176, GPR183, GPR39, GPX3, GRAMD2B, GRAP2, GREB1L, GREM1, GREM2, GRHL2, GRIA1, GRIA2, GRIA3, GRIA4, GRID1, GRID2, GRIK1, GRIK2, GRIK3, GRIK4, GRIN2A, GRIN2B, GRIP1, GRK5, GRM1, GRM3, GRM4, GRM5, GRM7, GRM8, GRPR, GRXCR2, GSG1L, GTSE1, GUCY1A1, GUCY1A2, GULP1, GXYLT2, H1-0, H1-1, H1-3, H1-4, H1-5, HAPLN1, HAS2, HBEGF, HCN1, HDC, HECW1, HECW2, HELLS, HES1, HEY1, HEY2, HEYL, HGF, HHAT, HHIP, HHLA1, HIP1, HJURP, HK3, HKDC1, HLA-B, HLA-DPA1, HLA-DPB1, HLA-DQA1, HLA-DQB1, HLA-DRA, HLA-DRB1, HLA-DRB5, HMCN1, HMCN2, HMGA1, HMGA2, HMGB2, HMMR, HOMER1, HOOK1, HOPX, HOXB3, HP, HPGD, HPSE2, HRH1, HS3ST2, HS3ST3A1, HS3ST4, HS3ST5, HS6ST2, HS6ST3, HSD11B1, HSD17B2, HSPG2, HTR1F, HTR2C, HTR7, HTRA4, HYDIN, IBSP, ICAM1, ICOS, ID4, IDO1, IER3, IFFO2, IFI44L, IFI6, IFIT1, IFIT2, IFIT3, IFITM10, IGF1, IGF2, IGF2BP1, IGFBP3, IGFBP4, IGFBP5, IGFBP7, IGFL3, IGFN1, IGLL5, IGSF1, IGSF11, IGSF21, IGSF6, IGSF9B, IL11, IL18RAP, IL1A, IL1B, IL1R1, IL1R2, IL1RAPL1, IL1RAPL2, IL1RN, IL21R, IL2RA, IL2RG, IL33R, IL3RA, IL5RA, IL6, IL7R, ILDR2, INHBA, INPP4B, INSIG1, IPCEF1, IQCJ, IQCJ-SCHIP1, IQCM, IQGAP3, IRAG1, IRAK2, IRAK3, IRF4, IRS1, ISLR, ITGA1, ITGA11, ITGA3, ITGA8, ITGA9, ITGAM, ITGAX, ITGB2, ITGB4, ITGB6, ITGBL1, ITIH5, ITK, JAG1, JAKMIP1, JAKMIP2, JAML, JCHAIN, JDP2, JPH1, JPH2, KANK1, KANK4, KAZN, KCNAB1, KCNB2, KCNC2, KCND2, KCND3, KCNE1, KCNE4, KCNG3, KCNH1, KCNH5, KCNH7, KCNH8, KCNIP1, KCNIP4, KCNJ15, KCNJ3, KCNJ6, KCNK13, KCNK2, KCNK9, KCNMA1, KCNMB2, KCNN2, KCNN3, KCNQ3, KCNQ5, KCNS3, KCNT2, KCP, KCTD16, KCTD8, KDR, KHDRBS2, KHDRBS3, KIAA0825, KIAA1217, KIAA1755, KIAA2012, KIF11, KIF14, KIF15, KIF18A, KIF18B, KIF20A, KIF23, KIF26B, KIF2C, KIF4A, KIRREL3, KITLG, KIZ, KLHDC8A, KLHL1, KLHL14, KLHL29, KLHL4, KLHL6, KLRF2, KMO, KNL1, KRT14, KRT16, KRT17, KRT18, KSR2, KYNU, L1TD1, LACC1, LAMA1, LAMA2, LAMA4, LAMB1, LAMB4, LAMC1, LAMP3, LAMP5, LAPTM4B, LARGE1, LBH, LCP1, LCP2, LDB2, LEF1, LEFTY2, LEMD1, LGALS3, LGI1, LGMN, LGR4, LGR5, LHFPL3, LHFPL6, LHX5, LHX8, LIF, LIFR, LILRB5, LIMCH1, LIN28A, LIN28B, LINGO2, LIPA, LIPG, LIX1, LMCD1, LMNTD1, LMO1, LMO3, LMO7, LMOD1, LONRF2, LONRF3, LOX, LOXHD1, LOXL1, LOXL2, LOXL4, LPAR3, LPL, LRAT, LRFN2, LRFN5, LRIG3, LRP1B, LRP2, LRP4, LRRC15, LRRC17, LRRC2, LRRC3B, LRRC4C, LRRC7, LRRC9, LRRCC1, LRRIQ1, LRRK2, LRRN3, LRRTM3, LRRTM4, LSAMP, LSP1, LTBP1, LTBP2, LUM, LURAP1L, LUZP2, LY6E, LYPD6, LYPD6B, LYZ, LZTS1, MAB21L2, MACC1, MACROD2, MAG, MAL2, MAMDC2, MAN1C1, MAOB, MAP2, MAP3K19, MAP3K7CL, MAP6, MAP7, MAPK4, MARCO, MASP1, MAST4, MATN2, MBOAT1, MCIDAS, MCM10, MCM3, MCM4, MCOLN2, MCOLN3, MCTP2, MDGA2, MDM2, ME1, MECOM, MED12L, MEGF10, MEGF11, MEIKIN, MEIS1, MELK, MEP1A, MERTK, MEST, MET, MFAP4, MFAP5, MFGE8, MGAM2, MGAT4C, MGLL, MGP, MGST1, MICAL2, MID1, MITF, MKI67, MKX, MLIP, MME, MMP1, MMP10, MMP11, MMP12, MMP13, MMP16, MMP19, MMP2, MMP26, MMP7, MMP8, MMP9, MMRN1, MNDA, MOG, MOXD1, MPEG1, MPP7, MPPED1, MPPED2, MRC1, MREG, MS4A1, MS4A4E, MS4A6A, MS4A6E, MSH2, MSR1, MSRB3, MT1G, MT1H, MT2A, MTUS1, MTUS2, MUC16, MUC19, MUSK, MX1, MX2, MXRA5, MXRA8, MYB, MYBPC1, MYH11, MYH3, MYL4, MYL9, MYLK, MYO16, MYO18B, MYO1B, MYO3A, MYO3B, MYO5B, MYO5C, MYOD1, MYOG, MYOM2, MYRF, MYRFL, MYRIP, MYT1, MYT1L, NABP1, NALCN, NALF1, NAV2, NAV3, NCALD, NCAM2, NCAN, NCAPG, NCAPG2, NCAPH, NCEH1, NCKAP5, NCMAP, NDC80, NDNF, NDRG1, NDST3, NDST4, NEB, NEBL, NECAB1, NEDD9, NEFL, NEFM, NEGR1, NEK10, NEK11, NEK5, NELL1, NELL2, NES, NETO1, NEXN, NFASC, NFATC2, NFIA, NGF, NHS, NHSL2, NIBAN3, NID2, NKAIN2, NKAIN3, NKD1, NKD2, NLGN4X, NLRP3, NMNAT2, NNAT, NNMT, NOL4, NOS1AP, NOVA1, NOX4, NPAP1, NPAS2, NPFFR2, NPHS1, NPNT, NPR3, NPSR1, NPTX1, NPTX2, NR1H3, NR1H4, NR3C2, NR4A1, NR4A2, NR4A3, NR5A2, NR6A1, NREP, NRG1, NRG2, NRG3, NRK, NRXN1, NRXN3, NSG2, NT5E, NTF3, NTM, NTN1, NTN4, NTNG1, NTRK2, NTRK3, NUAK1, NUF2, NUPR1, NUSAP1, NWD2, NXN, NXPH1, NXPH2, NYAP2, OAS2, OCA2, OCSTAMP, ODAD2, OGN, OLFM2, OLFM3, OLFM4, OLFML2A, OLFML2B, OLR1, OMD, OPCML, OPN4, OR51B5, OR5AU1, OR5P3, OR6N1, OSBPL10, OSMR, OTOGL, OTX2, OVCH1, OVCH2, OXR1, OXTR, P2RX7, P2RY8, P3H2, PACRG, PADI2, PADI4, PAK3, PALD1, PALLD, PALM2AKAP2, PALMD, PAMR1, PAPLN, PAPPA, PAPPA2, PAPSS2, PAQR5, PARM1, PARVA, PAWR, PAX2, PAX3, PAX5, PAX6, PAX7, PBK, PCBP3, PCDH1, PCDH11X, PCDH11Y, PCDH15, PCDH17, PCDH18, PCDH19, PCDH7, PCDH9, PCDHGA3, PCK1, PCLO, PCOLCE2, PCSK2, PCSK5, PCSK6, PDE10A, PDE1A, PDE1C, PDE2A, PDE3A, PDE3B, PDE4B, PDE4D, PDE7B, PDE8B, PDGFD, PDGFRA, PDGFRB, PDLIM3, PDP1, PDZD2, PDZRN3, PDZRN4, PEG10, PEG3, PELI2, PENK, PEX5L, PGM5, PHACTR3, PHC1, PHEX, PHF21B, PHGDH, PHLDA1, PHLDB2, PHYHIPL, PI15, PID1, PIEZO2, PIF1, PIGR, PITX3, PKD1L2, PKNOX2, PKP2, PKP4, PLA2G7, PLA2R1, PLAC1, PLAC8, PLAT, PLAU, PLAUR, PLBD1, PLCB1, PLCB4, PLCE1, PLCH1, PLCL1, PLCXD3, PLCZ1, PLD5, PLEK, PLEKHA5, PLEKHA7, PLEKHG1, PLEKHG4B, PLEKHH2, PLEKHS1, PLIN2, PLK2, PLOD2, PLP1, PLPP1, PLPP4, PLPPR1, PLPPR4, PLS3, PLXDC1, PLXNA4, PMEPA1, PMP2, PODXL, POLQ, POLR3G, POSTN, POU2AF1, POU2F3, POU5F1, POU6F2, PPARG, PPARGC1A, PPEF1, PPFIA2, PPP1R14C, PPP1R16B, PPP1R17, PPP2R2B, PPP4R4, PRC1, PRDM14, PRDM16, PRDM8, PRELID2, PRELP, PRICKLE1, PRICKLE2, PRKCH, PRKD1, PRKG1, PRMT9, PROK2, PROM1, PRR16, PRRX1, PRRX2, PRSS23, PRSS35, PRSS56, PRTG, PRUNE2, PSAT1, PSTPIP2, PTCH1, PTCHD1, PTCHD4, PTGDS, PTGER3, PTGES, PTGFR, PTGS2, PTH2R, PTK7, PTN, PTPN14, PTPN3, PTPRN2, PTPRQ, PTPRT, PXDN, PXDNL, QPCT, RAB17, RAB27B, RAB3B, RAB3C, RAB3IP, RAB7B, RAC2, RAI14, RALYL, RANBP3L, RAPGEF4, RAPGEF5, RARB, RARRES1, RASGRF2, RAX, RBFOX1, RBFOX3, RBM20, RBMS3, RBPJ, RBPMS, RBPMS2, RCAN1, RCAN2, RCBTB2, RDH10, RELN, RERG, RERGL, RETREG1, RFC3, RFX4, RFX8, RGCC, RGMA, RGS1, RGS17, RGS20, RGS22, RGS4, RGS6, RGS7, RGS8, RHEX, RHOJ, RIC3, RIMS1, RIMS2, RIPOR2, RIT2, RMDN2, RNASE1, RNF128, RNF144A, RNF144B, RNF150, RNF152, RNF19B, RNF220, ROBO2, ROBO3, ROR1, ROR2, RORB, ROS1, RPE65, RPH3A, RRAS2, RRM2, RSAD2, RSPH1, RSPO2, RSPO3, RTKN2, RUNX1T1, RUNX2, RUNX3, RXRG, RYR1, RYR2, RYR3, S100A4, S100Z, SAGE1, SALL2, SALL4, SAMD12, SAMD3, SAMD5, SAMSN1, SBSPON, SCD5, SCG2, SCIN, SCML4, SCN1A, SCN3A, SCN7A, SCNN1A, SCUBE1, SCUBE2, SCUBE3, SDC2, SDK1, SDK2, SDS, SELENOP, SEMA3A, SEMA3C, SEMA3E, SEMA5A, SEMA5B, SEMA6A, SEMA6B, SEMA6D, SERPINA1, SERPINA3, SERPINA5, SERPINB2, SERPINB9, SERPINE1, SERPINE2, SERPINH1, SERPINI2, SERTAD4, SERTM1, SESN3, SEZ6, SEZ6L, SFMBT2, SFRP1, SFRP2, SFRP4, SGCD, SGCZ, SGIP1, SGO2, SH3BGRL3, SH3BP4, SH3BP5, SH3GL2, SH3GL3, SH3RF2, SHANK2, SHC3, SHC4, SHH, SHISA3, SHISA6, SHISA9, SHOX, SHROOM3, SHROOM4, SIGLEC1, SIGLEC6, SIM1, SIM2, SIX1, SKAP1, SLA, SLAIN1, SLAMF7, SLC11A1, SLC12A8, SLC13A1, SLC14A1, SLC14A2, SLC16A10, SLC16A12, SLC16A6, SLC16A9, SLC17A6, SLC17A8, SLC1A1, SLC1A2, SLC22A10, SLC22A23, SLC22A3, SLC24A2, SLC24A3, SLC24A4, SLC25A21, SLC25A48, SLC26A2, SLC27A6, SLC28A3, SLC2A1, SLC2A13, SLC2A5, SLC30A8, SLC35F1, SLC35F3, SLC35F4, SLC38A1, SLC38A11, SLC39A8, SLC44A5, SLC47A2, SLC4A10, SLC4A4, SLC5A3, SLC6A11, SLC6A2, SLC6A20, SLC7A11, SLC7A14, SLC7A2, SLC7A3, SLC7A8, SLC8A3, SLC9A3, SLC9A9, SLC9C1, SLC9C2, SLCO1C1, SLCO2A1, SLCO5A1, SLCO6A1, SLFN12L, SLIT1, SLIT2, SLIT3, SMOC1, SMOC2, SMYD1, SNAI2, SNAP25, SNAP91, SNCAIP, SNED1, SNTG1, SNTG2, SNTN, SNX10, SOD2, SORBS1, SORBS2, SORCS1, SORCS2, SORCS3, SOX10, SOX6, SPAG1, SPAG16, SPAG17, SPAG6, SPARC, SPARCL1, SPATA16, SPATA17, SPATS2L, SPC25, SPEF2, SPHKAP, SPINK5, SPN, SPOCK1, SPOCK3, SPON1, SPON2, SPP1, SPRY4, SPSB1, SRGN, SRPX2, SRRM4, SST, ST18, ST6GAL1, ST6GAL2, ST6GALNAC3, ST6GALNAC5, ST8SIA5, STAB1, STAC, STAP1, STAT1, STAT4, STC2, STEAP1B, STEAP4, STK32A, STK32B, STMN2, STPG2, STRIP2, STUM, STXBP5L, STXBP6, SUGCT, SULF1, SV2C, SVEP1, SVIL, SYAP1, SYBU, SYN2, SYN3, SYNDIG1, SYNJ2, SYNM, SYNPO2, SYNPR, SYT1, SYT14, SYT16, SYT2, SYT4, SYT6, SYT9, SYTL2, SYTL3, SYTL5, TACR1, TACSTD2, TAFA1, TAFA2, TAFA4, TAGLN, TBC1D2, TBC1D8, TBL1Y, TBX15, TBX20, TBX5, TC2N, TCERG1L, TCHH, TDO2, TDRD3, TDRD9, TDRP, TECRL, TEK, TEKT1, TENM1, TENM2, TENM3, TENM4, TERF1, TESC, TEX14, TF, TFAP2B, TFEC, TFRC, TGFB2, TGFB3, TGFBI, TGFBR3, TGM2, THBD, THBS1, THBS2, THEMIS, THRB, THSD4, THSD7A, THSD7B, THY1, TIMP3, TLL1, TLL2, TLR2, TM4SF19, TMC5, TMCC3, TMEFF2, TMEM108, TMEM114, TMEM119, TMEM132B, TMEM132C, TMEM132D, TMEM132E, TMEM156, TMEM163, TMEM212, TMEM215, TMEM232, TMEM233, TMEM45A, TMEM51, TMOD1, TMPRSS11B, TMPRSS11F, TMPRSS15, TMPRSS7, TMTC1, TMTC2, TNC, TNF, TNFAIP3, TNFAIP6, TNFRSF11A, TNFRSF11B, TNFRSF19, TNFSF15, TNFSF18, TNIK, TNIP3, TNNI1, TNNT2, TNR, TNS1, TOP2A, TOX, TOX2, TOX3, TP63, TPM1, TPM2, TPRG1, TPX2, TRABD2B, TRAF1, TRAM2, TRDN, TREM1, TRH, TRHDE, TRIM55, TRIM71, TRIM9, TRIML2, TROAP, TRPC4, TRPC5, TRPC6, TRPM2, TRPM3, TRPM8, TSHR, TSHZ2, TSPAN15, TSPAN18, TSPAN2, TSPAN7, TSPAN8, TSPAN9, TSPEAR, TTC29, TTC39B, TTC6, TTK, TTLL7, TTN, TUBB4A, TWIST1, TWIST2, TYROBP, UACA, UAP1, UBE2U, UGT8, UNC13A, UNC13C, UNC45B, UNC5B, UNC5C, UNC5D, UNC79, USP44, USP53, VASH2, VAT1L, VCAM1, VCAN, VDR, VEGFC, VGF, VGLL3, VIPR1, VIPR2, VIT, VNN1, VRTN, VSIG4, VSNL1, VSTM2A, VSX1, VWA3A, VWA3B, VWC2, VWC2L, VWDE, WDHD1, WDR49, WFDC1, WLS, WNK4, WNT2, WNT5A, WNT5B, WSCD1, WWC1, WWTR1, XAF1, XIRP2, XKR4, YES1, ZBBX, ZBTB16, ZBTB7C, ZC3HAV1, ZFP42, ZFPM2, ZIC1, ZIC2, ZIC3, ZMAT4, ZNF208, ZNF331, ZNF365, ZNF366, ZNF385B, ZNF385D, ZNF423, ZNF483, ZNF521, ZNF536, ZNF676, ZNF730, ZNF732, ZNF804A, ZNF804B, ZNF831, ZNF90, ZPLD1, ZSCAN10
Column: 41540_2025_515_MOESM4_ESM.xlsx-pat-gene

Paper: PMC12000351
